Gene lists read by software from the paper's tables and supplementary files (Rummagene). Names were converted to human gene symbols, whatever the organism studied; row order is not kept.

Genes (8): GLI2 DHH SUFU PTCH1 SMO PTCH2 GLI1 GLI3
Column: cancers-13-04774.nxml--Gene
Caption: PTCH1/2, SUFU, and DHH, have been observed in mixed cholangiocarcinoma patients with different frequencies (**Table 1**)  Genetic alterations affecting Hedgehog signaling pathway in CCA patientsGLI1GLI2GLI3SMOPTCH1PTCH2SUFUDHH

Paper: PMC8507550
